Paper: PMC11247547
Source: Rummagene, which extracts columns of genes from supplementary tables. Genes are given as human symbols even where the study used another organism, and not in the table's order.

Column: CAS-115-2461-s005.xlsx-primer-Table_S2_Primer_sequences_for_RT-PCR
Genes (11): ARL4C CCL2 CD24 CYP1B1 DIXDC1 GAPDH HBEGF HOXC10 MRAS SGK2 WT1
